Paper: PMC5865675
Gene lists read by software from the paper's tables and supplementary files (Rummagene). Names were converted to human gene symbols, whatever the organism studied; row order is not kept.

Column: oncotarget-09-14354.nxml--Gene_symbol
Caption: The sequences of the gene-specific primers used for real-time PCR are listed in Table **7**  Primers used in the studyPrimer (5’-3’)CDC20IQGAP3TOP2AUBE2C
Genes (5): IQGAP3 CDC20 UBE2C TOP2A OCA2
